Gene lists read by software from the paper's tables and supplementary files (Rummagene). Names were converted to human gene symbols, whatever the organism studied; row order is not kept.

Genes (87): SST, INHBA, NES, CEACAM1, ITGA4, OTX2, GCG, TBXT, PAX7, ITGAX, FOXA2, SNAI2, DLL1, GATA2, PECAM1, CDH1, FGFR2, PDX1, MYOD1, ISL1, SRF, PAX3, SRY, CTNNB1, HNF1A, ANPEP, MCAM, ITGAL, NKX2-5, PDGFRA, CD44, MYOG, KDR, NOG, CRABP2, CDX2, NANOG, CDH5, ITGAM, GATA6, HHEX, NGFR, HAND1, ITGAV, SOX2, ITGB1, TH, CD36, HNF1B, KIT, CD34, TNFRSF1A, ITGA6, MAPT, NOTCH1, MAP2, SOX9, GATA4, FAS, SLC2A2, THY1, LEF1, NEUROG3, STAT3, ITGB3, SYP, APOE, POU5F1, ABCG2, SOX10, CD4, ZFP42, TWIST1, NEFL, NCAM1, EN1, FUT4, CRIPTO, SPI1, ICAM1, MNX1, GATA3, CDH2, ADIPOQ, PAX6, SDC1, MME
Column: 13287_2018_1119_MOESM1_ESM.docx-0-GENE
Caption: investigated simultaneously using the NanoString nCounter system (Nanostring Technologies®, Seattle, WA) (see Additional file **1**)  Table S1. List of developmental genes analyzed using Nanostring technology. (DOCX 86 kb)

Paper: PMC6329105
